Source: Rummagene, which extracts columns of genes from supplementary tables. Genes are given as human symbols even where the study used another organism, and not in the table's order.

Genes (11): ACLY, IL6, SP1, MYL1, ACACA, LIF, SREBF1, ACSS2, ACTA2, SAT1, FASN
Column: 41556_2024_1372_MOESM3_ESM.xlsx-Sheet1-Unnamed_1

Genes (1804): CARD16, RHBDL1, PCP4, ZNF726, COLEC11, TMEM71, FKBP7, SLC17A7, PTGIS, OR2AG2, MATN3, ACOX2, IRAK3, KLK11, SOWAHA, ENO3, FAM209A, EPPK1, ZMYND10, LMO2, MTMR7, NWD1, CLDN22, GPR37L1, MOXD1, TRPV3, NOXA1, LOC105371932, DES, ABCG1, LRRC19, SPN, ADRA2C, EPO, MTCL3, RASIP1, MGAT4A, KCNIP1, ADAM32, PATE4, HEMGN, PTHLH, NBEAL1, LOC102724652, TMEM60, EDA, CYP24A1, RNF212B, LBH, RND2, CCDC30, RGS9BP, CHRNG, COXFA4L3, CCDC181, GATM, COL28A1, BMAL1, LIN28A, TEX13B, EXTL1, CACNA1G, SAT1, ALX3, ZNF250, ARHGAP40, RGPD2, H1-6, FRG2B, CIMIP2A, CREB3L3, SPTSSB, B3GALT4, PRSS1, TLDC2, TMEM74, THRA, ALOX15B, PIERCE2, MYO1A, SNAI3, ST3GAL6, ANXA9, KSR2, GBP6, TTLL8, FPR1, ASCL3, MEP1B, CFAP73, CACNA1A, CNBD2, APOBEC3A, ZNF521, GMPR, FGF22, ATP8A1, CAVIN4, C12orf56, RAB26, CHST2, SPHK1, FXYD1, LHX2, LY6G6F, CHP2, RASD1, EPGN, ACTN3, GPD1, RBMS3, GPR153, KLHL10, MGAT3, JAG2, KLC3, SULT1A4, GPR132, AKR7L, TMEM161B, KCNJ18, TAFA3, CNIH3, M1AP, SERPING1, KCNJ2, CARD9, CFAP141, VSX2, RHEBL1, WNT4, RASGRP3, ACSBG2, PRRT3, LOC102724877, FNDC10, WNT9A, HBE1, TCEANC, ASRGL1, DNAAF11, TCF4, PCDHB7, OR2A5, ASB12, FBXL7, PLA2G7, C11orf91, TNNI2, TULP1, GPR18, CYS1, ZSCAN2, EBF1, ABCG4, FAM184A, EGR3, VTCN1, ERV3-1-ZNF117, RIMS3, CNGA4, PINLYP, FBXO36, KIF6, RBM24, HSD11B1L, RNF39, CDON, THPO, NKD2, OR4C6, FBXO16, ARMC3, PCDHGB2, HAPLN2, ADAMTS3, S100A14, TAS2R5, FGG, AGT, GZMM, HEATR4, TMEM220, MEDAG, CCR6, PLEKHS1, RFPL2, NGFR, SPMIP11, CRIPTO, MAN1C1, CNFN, PDZK1IP1, NEURL1, FRZB, S100Z, DLX3, ACSM1, MAPK15, HHIPL1, NHERF4, PCLO, PHLDB2, ZSCAN31, MSTN, TRPC7, RASGRP2, SHF, SFTPA2, DLK2, ESAM, ZNF813, SLC25A52, IFT70A, H3C13, LRRC17, PDE2A, NKD1, CCDC69, PCDHGB6, KLK4, CEP57L1, CD72, PLIN5, GLTPD2, TNFSF14, MOBP, CYP2C9, LOC107987269, FST, CPA5, TMPRSS2, POM121L2, EFCAB3, MCF2L2, MUC20, RASA4, ADAMTS14, HCRTR1, COL1A1, CGNL1, TTC23L, CCDC126, DLX4, H2AB3, PRTN3, VSTM5, VWA5B2, RND1, MAN1A1, SLC36A3, AZU1, UPK3A, TRDMT1, CCR7, NPL, ALPL, JPH1, SNX31, HS6ST3, NLRP6, GMCL2, ADCY10, PLA2G2C, GDPD1, ZNF737, NUDT10, TTC9, CAMKV, GDPD4, TSSK2, CASP14, RAD21L1, ZNF485, SLC9A9, ENHO, HIC1, FOXH1, ALDH1A2, OPRM1, SFRP4, PIK3R5, MEIOC, PHF24, LOC102723451, ZNF765-ZNF761, KRT20, ZFP69B, COL16A1, A2M, CLDN16, ALOX5AP, GNB3, CYP4F2, LRRC49, C1S, ALDH3B2, CMYA5, MICAL2, QNG1, BCL2, ZNF483, ZNF662, LIN7A, CYP2E1, PCDHB13, ZNF385B, SPTLC3, LTK, RSPH10B, TMEM270, LHX4, GPR52, FBXO2, FOXN4, BMF, ADGRV1, EFHC2, RRAD, NTNG2, DPYSL4, PXDN, CGB5, PDGFRA, SIM1, CLEC17A, H3C11, SMTNL2, KCNJ14, IQSEC3, LAMA2, CFAP206, TMEM170B, NYAP2, BGN, GABRG3, RASA4B, TPPP, ZNF527, DNALI1, SYNGR3, H2BC26, METTL24, LMX1B, ZBED8, CPN2, AKAP3, POU2AF3, OR2A14, ZNF235, NANOS3, STRC, GALNT12, FFAR4, MYL11, ISLR2, ANKRD29, IL20RB, LOC112268260, COL4A1, ST20-MTHFS, GUCA1A, DOCK3, VWA1, SIDT1, TNNC1, KRTAP5-2, CA5A, CD101, BST1, MLIP, NEDD9, WFDC8, H1-5, AKAIN1, GPM6A, TBC1D3I, APLNR, MOB3B, DMRT1, DNAH3, SLC16A8, FRMPD1, FASLG, BRDT, INSYN2B, NMNAT2, GNRH2, OR3A2, ZPLD1, SH2D3C, SFRP1, TUBAL3, RARB, NUPR2, TRIM71, LRRC4B, FXYD6-FXYD2, MEIOSIN, CLEC3B, DKK3, AQP6, PLEKHA8, SPDYA, BCKDHB, HOXA5, CACNA1D, TMEM151A, KCNS3, TMEM253, PCDHB9, SPATA32, NPIPA8, TRPM6, PDE3A, FRRS1L, ANKRD2, LEMD1, COLEC10, SFRP2, PRSS48, CNPY3-GNMT, SHD, CPB2, KLK13, SLC25A27, CNTN4, LMCD1, SSX1, CDH15, ICAM5, ITGB3, RCAN2, FAM171A2, TUBA1A, USP50, GOLGA8G, WFDC2, NPSR1, ARMC12, TMEM178A, B3GNT6, FNDC4, DLEU7, TBC1D3K, CBLN3, GDF1, RP1L1, SLITRK3, KCNT2, KCNIP3, ATG9B, MRO, DMBX1, GFRA3, KCNK3, LOC105372704, CLCN4, TMEM74B, FES, SLC35G6, XCL1, PLA2G2D, SLC16A9, KISS1R, CA13, GAL3ST4, MAOA, P2RX2, DISP1, TMEM221, ALDH1A3, PPFIA4, CALY, NEB, PCDHAC1, RUNDC3B, ASAP3, NECAB2, KIAA1210, MXRA8, BBS12, PMEL, IGDCC3, TP53INP2, HPCAL4, KLK7, OLAH, ADGRG5, KCNN1, DOCK2, TYRP1, C1orf54, TLR10, INA, ASPHD2, NLRC3, C3orf70, BIRC7, SUSD3, DACT3, KLK8, GPRIN3, KCNH3, FAM13C, LRRC74B, BICDL2, ANKFN1, RAB6B, TUBA3C, GSTM2, PGCKA1, SCTR, ERO1B, C2orf72, RNF17, ZNF280A, LAMA1, SLC28A2, ZNF559-ZNF177, ZG16B, KANK3, C1QTNF8, CACNA1I, C8orf48, C11orf65, ATP8B2, PNLDC1, AKAP19, ZC2HC1C, CAMK4, ATP6V1B1, TNNI3, KLK5, KCNH2, FAM131C, CCNB3, ADGRF4, ANXA2R, AQP3, CATIP, C3orf80, CHD5, MATN2, MSX2, ITGA2B, CARD18, ABHD12B, PIWIL2, QPRT, DEFB134, IQUB, GATA2, SH2D1B, CHURC1-FNTB, ANXA8L1, AS3MT, RSPH14, TIMP4, TMSB15A, PRRX2, DOK5, KCNT1, TMCC2, PLAAT1, ACRV1, CD200, SLC2A3, FAM3B, TMEM150B, GAS1, ETFBKMT, FAM217A, STXBP6, ZNF430, CFAP61, ZNF649, TLE2, NME1-NME2, JCHAIN, STON1, BIN2, NTS, CX3CR1, CSF2RA, CYBB, RBM44, H2AC12, EVC, LRRC39, RORB, PHYHIP, BCHE, SPANXD, ANG, CFAP54, NCAN, ADAMTSL2, FAXDC2, CRYZL1, CYP1A1, APLN, SUMO4, GIPC2, FGF12, RECK, SEMA4G, CLNK, IHH, N4BP3, TRAM1L1, SUGCT, PCDHB11, RHOU, FAM43B, AGPAT4, ANKRD24, BCAS4, RFESD, SMIM10L2A, CFAP91, STAP1, IGLON5, KNDC1, ZFP92, DSG3, CRTAM, BACH2, PRSS33, CYP46A1, TMEM145, EXOC3L4, RAG1, LARGE2, PRSS53, WSCD1, SLC26A4, PCDH9, CCDC28B, ZCCHC12, PPP1R42, IL2RB, ACOT6, GOLGA8N, TM4SF4, KIF17, COL4A2, MTMR8, CCDC73, RBM11, SSX2B, RASGEF1A, AICDA, NRTN, CDC20B, GNAZ, GNG8, SYT12, C1R, SMAD4, RAB3A, TRPC3, CCDC3, IL12RB2, SLC10A5, CDH3, SLC19A3, CASKIN1, MYLK3, ZNF442, PPP1R16B, DBH, LRRC2, S1PR2, HAS1, ANXA13, CD33, EBLN2, PTGDS, RHAG, FPGT-TNNI3K, STX11, CDH17, SH3BGR, CCR9, TAS2R43, HFM1, SLC7A7, VCPKMT, PRKAR2B, BTBD8, WDR49, WNT3A, MAK, GRID2, TRIM73, TIGD4, ANKRD34A, CATSPERH, ST8SIA5, ARHGAP25, CD160, CHST13, GPR45, IRF4, SHISAL1, CATSPERQ, HMCN2, CYRIA, SCUBE1, FAXC, H1-0, OTULINL, NAP1L5, USH1G, SERPINA10, PRR16, CHST5, INSYN2A, GSTM4, ENPEP, SOX6, CPA6, AMDHD1, FGFR3, AFG1L, RASL10A, CHRD, NR4A3, PCDHGA2, PRAC2, AP1AR, ZNF709, ZNF331, GAS2, IL11RA, RGS7, RBP3, CLDN6, CCDC74A, EAF2, AARD, VXN, TMOD1, MAP4K1, SLITRK4, SPTB, CD164L2, PIWIL3, MYZAP, DNAJB7, CHRM5, GOLGA6L10, SCN4B, RPS10-NUDT3, ZNF257, CLEC18A, RGPD3, OTUD6A, KLHL14, KITLG, PTGIR, DCST2, BCL2L14, C1QL4, UNC5B, NHSL2, SBK2, KRTAP5-9, PCDHA1, FAP, SYT7, ZNF878, ARC, SYT11, RCAN1, STC1, TMEM35A, C20orf204, ABCC11, KIF26B, TMEM169, FAM229B, CATSPERG, SCN1B, SLFN12, LHFPL5, SPEM1, PHACTR3, IL3RA, OR10A2, UTS2, WDR86, NOVA2, IFFO1, PTPRR, ACTG2, DNAI3, INSYN1, NTF4, CAPN9, ADAMTS7, SAXO4, ZC2HC1A, TAMALIN, LOC102723475, PPP4R4, FAM90A1, FGF1, RENBP, ZKSCAN7, TAFA2, MEF2B, PTGER2, THBS2, LOC105375816, RASAL1, CASQ1, ZNF461, CNTF, ABO, DMRT2, RFLNA, KRT81, LSMEM1, AMHR2, RTN4RL2, LTB4R2, SLC60A1, TUBB1, SLC2A5, FOSB, GBP5, CRACR2A, SYT3, C2, CEACAM8, DAPK2, CCDC62, GGT5, ZNF682, LCN12, TUBB4A, TRIM72, LURAP1, GLIPR1L1, HYKK, ASIC1, CFAP221, FZD9, OTOA, WNT11, KLLN, CA9, SLC38A11, HESX1, SIGLEC8, NDNF, PDLIM4, RBP4, PCDH18, ARTN, SLC6A8, ARL14EPL, TEX11, CD27, CXCL3, HRG, KLRC3, ZNF792, PALM, THEMIS2, ATP13A4, PSG1, PSTK, CCDC160, CORO1A, TAS2R14, CTSV, ARHGAP28, S1PR3, ZNF277, ADGRA2, FAM222A, NOD2, KRT5, HOXC11, PET117, ART5, TPTE2, RASSF4, ACTN2, HOXD4, C5orf47, KYNU, AMZ1, SFRP5, TMPRSS11E, KIAA1614, UBL4B, KCNK4, ZFPM2, ALDH1A1, NXF3, RORC, LRRIQ1, SPATA4, GCNT3, BDNF, SLC30A3, TMEM63C, GPIHBP1, FSTL5, CTAG2, ZNF415, LCTL, CFAP298-TCP10L, EVX1, CRABP2, GOLT1A, DACT1, PFKFB1, PDZD7, ADHFE1, BCO2, CSDC2, RIPOR2, MFSD2B, LGI2, NES, XDH, HLX, PIP5KL1, JAM2, RARRES2, SRGN, METRNL, RBM20, TIPE3, TECTA, TLE6, TASP1, ZNF853, NTSR1, LGI3, DMBT1, ZSCAN30, ZNF470, FAM220A, NMBR, PLGLB2, ARMCX5-GPRASP2, GSDMA, TMEM150C, INPP5J, ZNF563, PATE2, CATSPERB, SLC30A10, CSNK2A3, LINGO4, FNDC9, TBC1D3, LOC102724197, SGCG, LYPD5, DUSP8, RBFOX3, PPM1E, CD37, CYP2U1, KCNAB3, FAT2, LHX9, OR2A2, DNAJC5G, CARD14, PXT1, H2BC9, TMEM171, MAFB, DIPK2B, NBPF6, HLA-F, PCDHB8, SERPINA5, TNFRSF10C, KLRC4, FLT3, SLC34A3, SHISAL2B, SCARF1, DKKL1, H2AB1, TMEM38A, YBEY, SAMD13, CCDC196, INHBE, GLS2, GPR55, ELMOD1, SYCP2, ALOX15, PGF, CPQ, TTLL10, PTP4A3, H4C8, TEX29, KAZN, AMY2B, WNT8B, PLEKHD1, SERPIND1, CRIP1, RAB37, ANGPT4, KEL, SEMA6C, SLC4A9, ETNPPL, DIXDC1, CITED1, ACVR1C, TOMM20L, PTPN20, POMK, HIGD1B, SPEF1, RASGRP1, DNER, RFPL4A, ITGB1BP2, MYBPH, ATP6V1G2, MYO15A, EFHD1, ANGPTL4, SEBOX, HLA-DPB1, MRGPRF, VN1R2, UGT2B17, MEIS3, KLHDC8B, RNF144B, MELTF, UCN2, CD300LG, ADGRB1, ZNF343, P2RY4, HTR3B, DLG2, CDK14, FAM131B, CXCR3, NPM2, NPIPB8, TAS2R38, RYR3, SELENOP, MTNR1B, NR1I3, F2RL2, H2BW2, ADGRB2, MYLK2, IL2RG, GPR156, BEST4, H3C2, GGTLC1, BEX5, PTCHD4, DEGS2, MS4A10, FOXR2, SYT5, KLHL13, CD14, SSTR2, CLIC3, CCDC169, FEZF1, GOLGA6L7, PKP1, C19orf84, SERF1A, GRAMD1B, CHRNB4, LOXL1, PRPH, VSTM2L, FAM221B, ATP1B2, RLBP1, HOXC10, TMEFF1, PPIL6, SLC26A1, CCDC171, ABI3BP, MYCL, GRIN3A, C3, CAND2, FAM25G, AWAT1, SLC22A11, RHOV, ZNF224, CYTH4, ANGPT2, MAST1, IL1R2, EPS8L3, TAGLN3, TASL, ANKRD55, ADAMTS4, ZNF749, GJB6, SLCO4C1, FBLN2, ARMH1, ZNF738, EXOC3L2, SLC16A10, UMODL1, OR2A7, INSM2, KRTAP5-1, ELN, LGALS2, CSRP2, AHSG, LOC105378148, COQ3, XKR5, PLA2G4F, LOC112268076, GPR155, ACTBL2, GLDC, GNAO1, CHRM1, LOC102724594, ANKRD53, JSRP1, CXCL2, LTBP1, IGSF23, TTYH2, ERP27, SMIM10L2B, TLL2, LYPD6, GLCE, TTC21A, TEX36, DNAAF3, CD19, CHODL, ITGA1, HPX, PDZD9, CRLF1, TGFB3, AZGP1, LZTS3, CLIC5, APOE, ABCB1, GNAT2, SIGLEC1, SLC29A4, SYNDIG1L, SPATA31C2, CYP2D7, SOX2, H4C4, C4A, OR2H1, TEX46, ACTA1, CFB, SMIM5, MS4A7, NPTX1, TBXA2R, RPRML, SCN4A, ITGAD, CD79B, ZNF891, PRSS27, FEZ1, KLF9, SCG3, FBXO15, HOXC13, LAIR1, GASK1B, IL4I1, DRICH1, DENND6B, TAAR1, TRPM8, SMCO2, SLC16A2, TP53I11, GMNC, CA2, CRIP2, LOC102724813, CSTA, SHC4, RTN4RL1, PPARGC1A, SLC7A9, NRXN3, LMO3, PPP1R3C, DIRAS3, B3GALT2, NIM1K, HSPB8, CFAP57, LANCL3, SYT1, LOC102724200, SLC4A4, SEC14L4, CFHR1, DUOX1, CCDC136, IL9R, RASL11B, AKR1E2, ZNF121, POC1B-GALNT4, SSX4, CENPQ, AURKC, PCP4L1, IRGM, VWA3B, TMEM17, ELL3, OTP, SPOCK3, SERPINE1, PRRT2, NUDT18, INSIG2, SMCO3, ZNF606, NXPH3, SYNPO, ADGRD2, DRD1, PURG, KCNJ4, PEDS1-UBE2V1, OXCT2, TRIM54, KCNJ12, FBLN5, HECW2, ZMYM5, NRN1, FGF13, NEDD8-MDP1, CCDC92B, SH2D4B, ZIM3, ALOX5, MUC16, FNDC5, DYNLRB2, NIPSNAP3B, FGF20, BPHL, LIPC, POU3F1, CDHR4, TBX2, C16orf89, TEX52, DNAH11, ELAPOR2, MCC, ZNF845, MAGI2, GNRHR, RTN2, SCIMP, CORO6, SIGLEC6, EML6, FBN3, STAT4, NR2E3, FXYD7, CEP15, BTLA, RCBTB1, KCNG2, C5, SYPL2, CSPG5, RTN4IP1, LOC107987464, MAP2, C12orf60, NPC1L1, FOXP2, FGF17, TEX12, DDR2, C3orf49, GOLGA6L19, HLA-DMB, SLC2A4, GK5, CRACD, PGLYRP1, RBFOX1, ADGRG3, LDHAL6B, RRM2, PPM1J, MORN3, NOTCH2NLA, PLPP4, NOTUM, DYNAP, RHBDL3, ANGPTL6, SLC30A4, FBXW10B, RGS9, KREMEN2, DIO3, IL17RB, TMEM266, IL10RA, FOXD3, SVOPL, MLC1, TTC9B, ERN2, CECR2, MYL4, PCDHGA12, CCDC39, C1QTNF12, CPAMD8, PIP5K1B, RSPH4A, MLXIPL, EFEMP2, SPMAP2L, PRR35, DNAJC5B, ODAD3, RBPJL, STEAP4, CLEC4A, VMO1, C7orf57, MCF2, RCOR2, ZFP2, EMILIN2, CEP295NL, MEI1, IL1RAP, SIGLEC10, GPR68, ARRDC5, KCNN2, ENTPD2, ARSH, INHBC, CDH23, MAP1LC3B2, SLC16A7, KMO, LOC107984156, PEX5L, TIMD4, FAM228B, OGDHL, WDR17, LDLRAD1, BCL6B, GOLGA8K, SYCE3, ODAD4, AVPR1A, COL5A1, TRPV2, TLR7, FHIT, CTSL, GPR162, MAML3, DPYS, PCDHGA1, SOWAHB, RAB7B, TNXB, F8, C8G, CATSPERT, SLC34A1, PLA2G10, CLEC4F, DQX1, C1QTNF9B, LOC101930434, KLF15, GYG2, HLA-G, ZNF670, VWA3A, JPH2, RALGPS1, KDM1B, BCAS1, COLEC12, SCN9A, CIMAP1D, CCDC116, C21orf140, KCNK13, ADGRD1, TCEA3, WDR97, ABCB4, MAP3K7CL, MUC13, KDM4D, PLEKHG6, ASGR2, GARNL3, RNF144A, GIP, LRRC31, VASH2, TMEM86A, SCARA5, LHX3, ATP2A3, PGLYRP2, REEP2, SPON2, TMOD2, AQP2, RIPPLY2, SEMA6B, NALF1, KCP, HMGCS1, DRC1, ACSBG1, LSP1, GHR, IL18R1, TLR9, GPR137C, EMID1, IL21R, RTBDN, ARID3C, GIPR, CXCL1, RAB33A, CYP2D6, LSMEM2, CCDC8, DYNLT2, DUOXA1, APBA1, KLRG1, USP2, FOXA3, PDGFRL, ARHGAP44, DHDH, PLET1, CCDC183, TBC1D10C, NKAIN4, GABRD, ARHGEF25, ZNF114, NDP, NKG7, CHRM4, PAQR3, SH2D7, NKX6-1, NPPC, CGB7, SPACA4, FHDC1, LOC101929937, PPEF1, CTRC, PRAM1, BCL11B, C20orf203, ELF5, TMPRSS11D, NME9, ZNF573, CD6, GALNT16, NOTCH3, ID4, MRAS, LY75, RBP7, LIPK, HOXD9, UPK2, PHOSPHO1, RGS16, KCTD12, MN1, TZMP1, SPATA9, H2BC15, DNAAF1, LCN10, CATSPER3, COL24A1, CCL20, PAEP, BOC, CATSPER2, WBP2NL, SLC25A41, GOLGA8H, GRK4, DOK2, FN1, KRT36, MAMSTR, S1PR1, CIMIP6, SNAI1, ZNF799, ADAMTS6, TRIM17, ZNF501, GET1, GOLGA6D, AIPL1, PRKCG, LIFR, MPZ, GMFG, HIGD2B, HRCT1, LEAP2, CCL25, SYNC, SERPINA1, ACER1, RTL9, GFI1, TRIB2, GP1BB, GASK1A, H2AC20, PRSS35, APLP1, HAP1, GJA5, SEMA3F, PRPH2, SNAI2, SAMD14, RNF183, SRPX, NRXN2, CA7, CPNE9, SAA2, MYO1H, GOLGA8O, MFAP3L, COL21A1, TPO, PLEK, CELSR2, C13orf46, LDLRAD4, EGFL6, SLC38A5, SVEP1, GPR160, COX6B2, LDHAL6A, ERVH48-1, LGALS9B, PCK1, SLCO1B1, APH1B, GLT8D2, DLL4, ARL10, SPMIP4, DDO, MUC5B, ELOVL3, MEGF11, SLC5A2, GAL3ST1, IL16, BCL2L15, WEE2, SPDEF, HRK, ENPP3, ETDB, IGSF10, NOS2, CHGA, SKOR1, NPIPB9, NRG1, PDCL2, COL8A2, TCAP, LOC107987457, NAA11, CDC14C, SMIM17, SCML2, FSCN3, DTX4, STKLD1, RNASE4, CILP, TAS2R19, PYGO1, FHAD1, SLIT1, MEF2C, GOLGA6L2, OSCAR, RGMA, PPP1R1A, ARK2C, SLC47A1, GLIPR2, SUSD4, PDE1A, HSD17B3, SYNGR1, TULP2, TSPAN7, PLA2G4A, SLC45A1, CAVIN2, ARL4D, NRSN2, SLC40A1, PDP1, ISLR, GAREM2, PLEKHH2, DRC3, GRIK1, SLC22A7, RAB41, MMP21, KRTDAP, NATD1, PGBDF, HLA-DQB1, LRP1, PTGER1, CXCL6, ITIH4, SLC2A12, ST8SIA6, EPHX3, DSEL, PPIAL4G, KCNIP2, ADGRG7, FRMD3, GNG7, DRC5, NNAT, DPF1, SIK1, RASL11A, CCT6B, SPTBN4, H1-3, DRC2, MLF1, FGF19, TMEM98, PLXDC1, ZNF365, POLR2J2, ATOH7, GUCY1B1, ZNF880, CFAP126, PP2D1, TRIM6-TRIM34, COL9A2, CLDN20, IL17REL, NAPB, CDK15, UPB1, CENPS-CORT, RNF223, PHYHD1, RELN, SHANK1, MESP2, NELL2, MMP17, SLAMF8, FAM9B, GPR15, RMND1, FAM78B, CACNA1F, PRSS57, CYP2C19, GRID1, TGM4, TMEM61, TCF21, ZNF491, CT45A1, NECTIN4, GCH1, ADPRH, ANKRD34B, ILDR2, ARMH4, KLF12, RNASE1, TXNDC2, MC4R, PNCK, S100A7, ESPN, C2CD4C, TP53AIP1, LYPLAL1, ATP6V0A4, MYOZ2, ALKAL2, CRIP3, CYP27A1, FYN, TMC8, MYRFL, ELOA2, TMEM130, BTN1A1, IDO1, FAM234B, IL1A, CCDC74B, DRP2, MASP1, MYPN, ACYP1, GUCY2D, CCDC80, SPATA21, ITGA7, TMEM95, RAB6D, PROC, HEY1, GLB1L3, GPRIN2, STARD4, SLC22A23, SEMA3B, CD3G, NDRG1, SYT15, RAB29, CLDN10, GAP43, PHKG1
Column: 41556_2024_1372_MOESM10_ESM.xlsx-Singh_SourceData_Fig4-RNA_seq

Genes (276): NTSR1, IFFO1, SERPIND1, ITGB1BP2, SPTBN4, RORB, NME1-NME2, FAXDC2, COQ3, LY6G6F, ZC2HC1A, DCST2, TPPP, SYNPO, TMEM17, DLG2, ASIC1, PIP5KL1, DIXDC1, TTC9B, IL17RB, SPATA31C2, ARL14EPL, RAB6B, SLC17A7, TCEANC, CNGA4, CHRNB4, BIRC7, MEIS3, KLRG1, KMO, AKAP19, CFAP61, ELL3, GLS2, DPYS, TMEM151A, EBF1, SULT1A4, SLC45A1, SPDYA, NHSL2, TAAR1, ADHFE1, TAS2R14, TMEM38A, KCNAB3, HESX1, TRIB2, F8, ANG, JSRP1, H1-3, GAL3ST4, NEDD8-MDP1, EPHX3, CHD5, TLR9, FAM221B, ISLR, PDZK1IP1, MEIOSIN, PRSS33, CFAP91, GPR155, PRKCG, ACTN3, ZBED8, APOBEC3A, COL1A1, TMEM60, SNAI1, FHIT, PIK3R5, ACSM1, IGLON5, RASAL1, SAT1, NDRG1, NAPB, FSCN3, VTCN1, TNNC1, PLEKHG6, TMEM71, SLC25A27, ENPP3, PDZD7, SYT12, HAPLN2, DRICH1, ANXA9, CBLN3, AMDHD1, PCDHGA2, SCARF1, ELOVL3, TRDMT1, GRAMD1B, SLC35G6, SLC22A7, SUGCT, ASPHD2, PRRT3, THRA, DNAAF3, ARL10, EAF2, LRP1, ATP8A1, SLC2A3, LMCD1, ZNF491, MYL11, C1S, SPDEF, ANKRD24, PRRT2, NDNF, ZNF709, PXT1, KLF12, SLC16A7, TMC8, ZNF114, C19orf84, SLFN12, PIERCE2, MYL4, PLIN5, CDC20B, CRIP1, ZMYND10, NOXA1, ZNF224, LIPK, PSTK, ATG9B, KLHDC8B, INHBE, ZNF559-ZNF177, GLT8D2, GATM, LURAP1, TMEM169, LTB4R2, UPK3A, ENO3, ZMYM5, LIPC, SNX31, KLK13, PURG, CRYZL1, ASAP3, PLEKHA8, NPC1L1, EPS8L3, EFCAB3, MSX2, TMPRSS2, DQX1, CXCR3, AKAP3, SGCG, ATP2A3, GIPR, C11orf91, H2AC20, EML6, ARID3C, PFKFB1, H1-5, AQP2, UPK2, WSCD1, FKBP7, SLC16A2, NPTX1, CCDC74B, PTGER1, NXPH3, GMFG, NNAT, CRACR2A, TGFB3, SLCO1B1, CD101, GRK4, H3C13, INSIG2, SH3BGR, KLF9, HIGD1B, STKLD1, LEAP2, BCO2, MYLK3, RTN4RL2, FBXO16, TMEM95, TP53INP2, TULP2, MATN3, NANOS3, MEI1, PDE2A, CNIH3, ALDH1A3, MMP21, KCNIP1, PRSS53, DHDH, FHAD1, KCNK3, CRLF1, PRPH2, GIPC2, BTBD8, SYCE3, TMEM161B, NME9, RNASE4, ZSCAN2, ATP13A4, BCL2L14, DNALI1, CDH3, NBEAL1, TM4SF4, MTCL3, CFB, RMND1, ZNF280A, PDGFRA, ANGPTL6, PPP1R1A, SYNGR3, FOXH1, HCRTR1, RHOV, HAS1, CFAP57, CCDC62, RYR3, KYNU, PLEKHH2, RORC, SERPINE1, FAM229B, MTNR1B, TTYH2, KITLG, ITGA2B, SCN4A, HEY1, BCL2L15, CYP2D6, BCL11B, ITGB3, ANKRD29, ARHGAP25, RSPH4A, CA9, CACNA1I, ITGA7, FEZ1, NAP1L5, CCDC80, SLC22A23, TRPV3, KLK4, TCAP, FAM228B, B3GALT4
Column: 41556_2024_1372_MOESM10_ESM.xlsx-Singh_SourceData_Fig4-282_common_elements_in_ChIP_and_New_RNA_seq

Genes (48): CDH3, RASAL1, NTSR1, SERPINE1, MTCL3, SAT1, UPK2, SYT12, PRKCG, LRP1, ITGA7, SLC45A1, PFKFB1, CACNA1I, NHSL2, PTGER1, CRIP1, SLC16A2, TMPRSS2, MYLK3, KLF9, BCL11B, RAB6B, TP53INP2, ITGB3, CBLN3, SLC2A3, ANKRD24, NPC1L1, SCN4A, ASPHD2, SYNGR3, COL1A1, NDNF, ASAP3, GIPR, GATM, PLEKHG6, GRAMD1B, TMC8, JSRP1, THRA, NDRG1, CRLF1, GLS2, PLEKHH2, TPPP, BIRC7
Column: 41556_2024_1372_MOESM10_ESM.xlsx-Singh_SourceData_Fig4-Gene; 41556_2024_1372_MOESM10_ESM.xlsx-Singh_SourceData_Fig4-New_Gene_list

Paper: PMC11021164
